Paper: PMC8043634
Gene lists read by software from the paper's tables and supplementary files (Rummagene). Names were converted to human gene symbols, whatever the organism studied; row order is not kept.

Column: moj-15-093.nxml--Unnamed_1
Caption: Differences were considered significant when the p-value was <0.05. The results are presented in **Table 1**  Table showing the variables that affect the AOFAS score<3030 aboveMaleFemaleOSGCTPTDFYes
Genes (5): QPCT F2 MID1 YES1 CFD
